Gene lists read by software from the paper's tables and supplementary files (Rummagene). Names were converted to human gene symbols, whatever the organism studied; row order is not kept.

Genes (7): RAD21 MAX ATF3 ETS1 XCL1 REST CTCF
Column: bbae560.nxml-Table_1-Data; bbae560.nxml-Table_2-AUPR; article_ssl_supp_bbae560.pdf-26-AUROC

Paper: PMC11531863
